Paper: PMC8257042
Gene lists read by software from the paper's tables and supplementary files (Rummagene). Names were converted to human gene symbols, whatever the organism studied; row order is not kept.

Column: fphys-12-694864.nxml--Name
Caption: 2018. The role of inflammatory cytokines, chemokines, and receptors in DCM is outlined in **Table 1**  The role of inflammatory cytokines, chemokines, and receptors in DCMTNFαIL-18IL-6TGFβIL-1βHMGB1MCP-1MMP-2CCR2RAGETLR (4,2)
Genes (6): CCL2, CCR2, HMGB1, IL18, IL6, MMP2
